Source: Rummagene, which extracts columns of genes from supplementary tables. Genes are given as human symbols even where the study used another organism, and not in the table's order.

Genes (53): WDR47 PI16 PDE12 IGFALS CNOT11 NDUFB3 CDH6 DBH CDHR2 NRP2 CDH2 COMMD7 ELOVL1 SHH BSDC1 FCGR3B CD248 GNG8 NEO1 TSLIG3B TBC1D1 CNDP1 STMN1 SVIP PIKFYVE RCN1 SLC75A1 CDHR5 CR2 CTRB2 MT-ATP8 ALDOB FBLN1 DNAH1 CNTN1 TOMM5 CDH13 HEG1 DSC2 NOTCH3 OSBPL6 COMP TFPI2 LRPAP1 PLXNB1 UCHL3 FCGR3A ROBO4 MSLN STAT2 SLC25A46 URB1 TMUB1
Column: CTM2-16-e70903-s002.xlsx-Table_S3-Unnamed_1

Genes (328): NAMPT CCL22 TIMP1 ESAM CFH LRPAP1 MFAP5 C1QA LTF PECAM1 IL1RAP CD14 CD55 QDPR ICAM2 IHH SELPLG HHIP SAA1 IL18 MDK GPI IL6ST ALB IL17RA CD44 TMEM222 CXCR4 F11 GP9 LAMP1 PROC ADRA2A FCN2 SERPINE2 EFEMP2 COL6A2 ANGPTL3 MPL VWF ROBO4 RELN NEO1 CD93 PPBP TNFRSF6B ARF1 CCL17 SEMA4D APOB ADAM9 LYVE1 C4A RTN4 NPNT F7 SERPINA7 VTN TNFSF13 PTDSS1 CD46 TIMP3 TRAF2 TBXA2R F9 APLP2 ITGAL PDGFC SCARF1 PSAP LTBP1 NUCB2 CP MARCO CD40 IFITM1 CDH1 TF COL18A1 BDNF PROS1 PAPLN ECM1 CDH2 C4BPA CXCL5 ADAM10 TNFRSF14 HP CAMP ORM1 SLPI SPON2 CD151 COL14A1 CSF1R MIA FAP GNAS CD109 SHH NRP1 MMP1 HLA-A CXCL9 GAS6 HSP90B1 IGF2R CXCL10 RHAG PLAT TIE1 ICAM3 TFRC ITGB2 PTPRM MADCAM1 PLSCR4 PLTP LCN2 COL4A1 PDGFB APOE FN1 CCL14 SOST CD81 B2M PON2 ACVR1 PDAP1 INHBC LPL LIPH F10 CD5L TGFB2 ATRN FGG FGA CD47 CCL16 PDGFA PTPRG RPS19 A2M IGF2 ITGB5 F2RL3 CHAD EGF MFGE8 EFNB1 PTPRF CDH6 F2R TFPI AGT CCL5 AGR2 SORT1 S100A8 CCR4 APOC3 COL1A1 SLC37A1 CCL27 ITGA6 F13A1 PROCR NID1 LAMB2 INHBB ANGPTL4 BST1 TGFB1 TNC VEGFC SERPING1 F12 RPSA ANXA1 PLXNB1 TMPRSS6 FGL1 SLC18A2 HRG CD36 CR1 ANGPTL2 CLEC11A LYZ GP1BB IGF1 SEMA3B P2RY12 ITGAV LAMB1 IGF1R FBN1 HSP90AA1 CCL24 TCN2 BGN RBP4 EFEMP1 SFRP1 PLG PLXNB2 KEL HLA-B NID2 MST1 PTPRA APOD MMP2 RARRES2 ITGAM NCAM1 CXCL12 FLT4 SERPINC1 PDGFD CD9 SELP PGRMC1 SELL CANX VCAM1 GNAI2 CCL18 LAMA4 LAMC1 CDH5 FGB ITGA2 CCL21 SCGB3A2 LRP1 ENG MBL2 BCAM GP6 AHSG F11R PIP NRP2 KNG1 PODXL S100A9 C5 GP1BA CNTN1 HLA-C CALR COL6A3 IGFBP4 KIDINS220 VCAN SERPINE1 ITGB1 KCNA3 LIPC PKM THBS1 DCN CTHRC1 MMP9 HLA-E INHBE ANGPT1 LSR F2 AZGP1 CRP PLGRKT F8 PVR VASP FAT4 EBI3 PF4 SEMA4B TIMP2 MYLK PCSK9 MCAM LDLR COL7A1 ITGA5 P4HB ITGA2B VIM SERPINA1 ADIPOQ APP ITIH2 ERAP1 ATP6AP2 PLXNA4 COL6A1 PLXNB3 HSPG2 C1QB NPTN COL4A2 LPA C3 LGALS3BP SHBG LCN1 CD40LG LAMA5 HMGB1 LEFTY2 SDC4 ASGR2 GSTP1 CXCL2 ICAM1 FBLN1 SCGB3A1 ITGB3 ADAM17 CD27 MMP7 NT5E NOTCH3
Column: CTM2-16-e70903-s002.xlsx-Tabel_S4-Unnamed_1

Paper: PMC13794011
